Paper: PMC4331388
Source: Rummagene, which extracts columns of genes from supplementary tables. Genes are given as human symbols even where the study used another organism, and not in the table's order.

Column: 12920_2014_Article_73.nxml--Unnamed_0
Caption: We sequenced the entire mitochondrial genome in the nine probands. Twenty-four overlapping fragments, including **3**  All mtDNA variants in the nine probands with HTND-loop12S rRNA16S rRNAND1tRNAGlnND2COItRNA Ser(UCN)COIIATPase8ATPase6COIIIND3ND4LND4ND5ND6tRNA GluCytbtRNA Thr
Genes (12): MT-CO3 MT-ND5 MT-CO1 MT-ND4L MT-ND6 MT-ND3 MT-ND2 MT-ND1 MT-CO2 MT-ATP6 MT-ATP8 MT-ND4
